Source: Rummagene, which extracts columns of genes from supplementary tables. Genes are given as human symbols even where the study used another organism, and not in the table's order.

Genes (13): AGT, SERPINA1, SERPINA3, SERPINA4, SERPINA5, SERPINA6, SERPINA7, SERPINC1, SERPIND1, SERPINF1, SERPINF2, SERPING1, SERPINI1
Column: 12886_2025_Article_4119.nxml-Table_2-Gene_symbol

Genes (9): AGT, SERPINA4, SERPINA5, SERPINA6, SERPINA7, SERPINC1, SERPINF1, SERPING1, SERPINI1
Column: 12886_2025_Article_4119.nxml-Table_3-Unnamed_0

Genes (9): SERPINA3, SERPINA4, SERPINA5, SERPINA6, SERPINA7, SERPINC1, SERPINF2, SERPING1, SERPINI1
Column: 12886_2025_Article_4119.nxml-Table_4-Unnamed_0

Genes (36): AGT, SERPINA1, SERPINA10, SERPINA11, SERPINA12, SERPINA2, SERPINA3, SERPINA4, SERPINA5, SERPINA6, SERPINA7, SERPINA9, SERPINB1, SERPINB10, SERPINB11, SERPINB12, SERPINB13, SERPINB2, SERPINB3, SERPINB4, SERPINB5, SERPINB6, SERPINB7, SERPINB8, SERPINB9, SERPINC1, SERPIND1, SERPINE1, SERPINE2, SERPINE3, SERPINF1, SERPINF2, SERPING1, SERPINH1, SERPINI1, SERPINI2
Column: 12886_2025_4119_MOESM1_ESM.xlsx-Sheet1-Gene_name

Paper: PMC12090511
